Gene lists read by software from the paper's tables and supplementary files (Rummagene). Names were converted to human gene symbols, whatever the organism studied; row order is not kept.

Genes (8): AKT1, BAD, BCL2, EGFR, KRAS, PIK3CA, RAF1, TP53
Column: 12859_2017_Article_1893.nxml--Gene
Caption: [63], as shown in Fig. 4. The corresponding regulating functions are shown in Table **10**  Regulating functions corresponding to the signaling pathways in Fig. 4. In the Boolean functions {AND, OR, NOT}={∧,∨,−}EGFRPIK3CAAKTKRASRAF1BADP53BCL2

Paper: PMC5751802
